Paper: PMC10006539
Gene lists read by software from the paper's tables and supplementary files (Rummagene). Names were converted to human gene symbols, whatever the organism studied; row order is not kept.

Column: main.nxml--Category
Caption: be methylated under the action of methyltransferases and demethylated under the action of demethylases (**Table 1**)  m6A-related enzymes in m6A modulationWritersMETTL14WTAPOther methyltransferasesRBM15/RBM15BZC3H13METTL16METTL5ErasersALKBH5ReadersYTHDF2YTHDF3YTH domain family- DC familyYTHDC2IGF2BPsIGF2BP2IIGF2BP3HNRNP familyHNRNPCHNRNPG
Genes (12): ALKBH5, HNRNPC, IGF2BP3, METTL14, METTL16, METTL5, RBMX, WTAP, YTHDC2, YTHDF2, YTHDF3, ZC3H13
